Gene lists read by software from the paper's tables and supplementary files (Rummagene). Names were converted to human gene symbols, whatever the organism studied; row order is not kept.

Genes (11): LLPH, PCMT1, RPL30, RPL9, RPS12, RPS27A, SF3B5, SNU13, SRP9, SRRM1, ZC3HAV1
Column: ppat.1006145.s008.xlsx-Student_s_t-test_p_0_05-Gene_names
Caption: most of these ZAP-mediated TRIM25 interacting partners are involved in mRNA metabolism and translation (**S3 Table**)  ZAP-mediated TRIM25 interactome.Host proteins that were significantly (Student’s t-test, p<0.05) up- or down regulated by 1.5 linear fold or more in TRIM25 pulldown in the presence of ZAPS are shown. The proteins with the most significant p-value are listed first. LFQ and iBAQ values were used to calculate fold differences of proteins between samples with and without ZAPS, and abundance of different proteins, respectively (see the section on MS in Materials and Methods).(XLSX)  Click here for additional data file

Genes (101): ABCB1, ABHD6, ACP5, ACSL6, ADAM10, ADGRB3, APC, ARHGAP32, AWAT1, BTK, CACNB4, CAMK1G, CDK9, CHRNA4, CLIC5, CNGA3, CPA1, CPN1, CSNK2A2, DAPK3, DHX33, DLG4, DYRK1B, ECI2, EIF2AK1, EXOSC7, FBXW8, FOXK1, FZD2, GFRA1, GK2, GPRC5D, GPRC6A, GRIA1, GUCY2C, HERC4, ITGB6, JAK1, KCNH3, KCNH5, KCNIP4, KCNQ3, KIFAP3, KSR1, LEPR, MAP3K14, MC1R, MOGS, MSRB3, MTMR7, NANOG, NEK2, NMNAT3, NMUR2, NOP2, NR1H3, OR4K5, P2RY12, PADI4, PAK6, PAX5, PDIK1L, PKD1L3, PKIA, PKIB, POLH, PPFIA3, PPM1G, PPP1R7, PPP2R1B, PRKACA, PRKAG3, PRKAR1B, PRKX, RAB1A, RFWD3, RIPK4, RNASEL, SH3RF2, SIX6, SLC25A36, SLC25A45, SLC9A3, SNAP25, SP1, SPHK1, STK38L, STK39, TGFBR2, TP53RK, TRIM25, TRIM52, TSSK2, TTC3, UBE2B, UBE2G2, UBE2I, VPS11, WNT8B, ZC3HAV1, ZNF12
Column: ppat.1006145.s007.xlsx-T-REx293-hZAP-Gene_Symbol; ppat.1006145.s007.xlsx-T-REx-rZAPC88R-Gene_Symbol
Caption: 13 genes by 25 nM siRNA (Fig 2B) significantly increased SINV Toto1101/Luc replication (see **S2 Table**)  Results of the secondary screen.The raw luciferase data collected from T-REx-hZAP and T-REx-rZAPC88R cell lines and the corresponding library gene list are shown.(XLSX)  Click here for additional data file

Paper: PMC5245905
